Paper: PMC11652676
Gene lists read by software from the paper's tables and supplementary files (Rummagene). Names were converted to human gene symbols, whatever the organism studied; row order is not kept.

Column: CNS-30-e70145-s005.docx-0-Table_S2_Differential_gene_expression_levels
Genes (10): CXCL9 FLT4 LAG3 LCT NECTIN3 NR4A3 NTF3 NWD2 TAFA1 TNFRSF25
